Paper: PMC6547613
Gene lists read by software from the paper's tables and supplementary files (Rummagene). Names were converted to human gene symbols, whatever the organism studied; row order is not kept.

Column: MOL2-13-1369-s002.docx-0-PML
Caption: against β‐actin levels. Primer sets used for real‐time qPCR analysis are listed in Table **S1**  Table S1. Primer sets used for qPCR  Click here for additional data file
Genes (21): TOP2A CDH13 TCEAL1 EZH2 NFYA BCL2L11 HLA-DQA1 KDM7A FOXM1 CCNB1 FOXO3 HDAC9 RICTOR PCNA FANCD2 SOD2 BRCA1 CCND1 MCM6 IL23R SOX2
